Source: Rummagene, which extracts columns of genes from supplementary tables. Genes are given as human symbols even where the study used another organism, and not in the table's order.

Genes (5): AKR1C3, CD44, DUSP1, FBXW7, SREBF1
Column: Table_3.XLSX-DGIdb-Table_S3-_The_interactionScore_of_drugs_and_genes
Caption: Click here for additional data file

Genes (10): AKR1C2, AKR1C3, BEX1, CD44, DDIT4, DUSP1, FBXW7, KLF2, SREBF1, YAP1
Column: Table_2.XLSX-mir-Unnamed_3; Table_2.XLSX-mir-Unnamed_4
Caption: Click here for additional data file

Paper: PMC10642492
